Paper: PMC11876076
Source: Rummagene, which extracts columns of genes from supplementary tables. Genes are given as human symbols even where the study used another organism, and not in the table's order.

Column: 41388_2025_Article_3300.nxml-Table_1-Gene
Genes (76): ACADVL, ACAP1, AKAP10, ALKBH5, ALOXE3, ATP2A3, ATPAF2, C1QBP, CNTROB, COPS3, COX10, CTDNEP1, CTNS, CYB5D2, DERL2, DPH1, DRG2, DVL2, ELAC2, ELP5, FXR2, GABARAP, GID4, GLOD4, INPP5K, ITGAE, KCNAB3, KDM6B, KIAA0753, KRABD2, MAP2K4, MED11, METTL16, MIS12, MPDU1, NAA38, NCOR1, NEURL4, NUP88, P2RX1, PAFAH1B1, PEMT, PFAS, PHF23, PITPNA, POLR2A, PRPF8, PSMB6, RPA1, RPAIN, RPL26, SAT2, SCO1, SENP3, SGSM2, SLC25A11, SLC25A35, SMYD4, SPAG7, SRR, STX8, TIMM22, TMEM256, TOM1L2, TP53, TRAPPC1, TTC19, UBE2G1, VAMP2, WDR81, WRAP53, YWHAE, ZBTB4, ZNF18, ZSWIM7, ZZEF1
